Paper: PMC12808765 (part 1 of 2)
Source: Rummagene, which extracts columns of genes from supplementary tables. Genes are given as human symbols even where the study used another organism, and not in the table's order.

Column: 44321_2025_Article_342.nxml--Genes
Genes (5): AREG GREB1 PGR SGK1 TFF1

Column: 44321_2025_342_MOESM3_ESM.xlsx-A_-_D538G_DA_ProtDown-SYMBOL
Genes (406): A2M ABAT ABCB6 ABCG2 ABHD17C ACLY ADAT2 ADGRL3 ADIRF AFF3 AFG1L AGR2 AHSG AIF1L AIG1 ALDH1L2 ALKBH3 AMER1 AMOT ANKRD46 ANXA3 ANXA6 AP1AR AP1M2 AP1S2 APOC2 APOC3 AREG ARF4 ASNS ATG13 ATP2B4 ATP2C2 B4GALNT1 B4GALT3 BACE2 BASP1 BBC3 BCAS1 BCAT1 BCL2 BCL7A BCORL1 BLVRA BNIP2 BRD9 BRI3BP C10orf88 C1orf167 C1orf226 C5AR2 C6orf47 C7orf57 CACNA1F CALB2 CANT1 CAP2 CASP7 CCDC71 CCDC74A CCSAP CD99 CDC123 CDH1 CDKN1B CEBPA CELSR2 CEP290 CEP41 CEP55 CFAP100 CHMP4C CIP2A CLDN3 CLN3 CLU CNOT2 CNRIP1 COG2 COL18A1 COL9A3 COX20 CRABP1 CRABP2 CRB3 CREB3L4 CRELD2 CRLF3 CRYBG1 CSTA CYP2J2 DBN1 DBNDD1 DCDC2 DCPH1 DDX19B DGKE DHCR24 DHCR7 DHX34 DKK1 DMAC1 DNMT3A DNMT3B DNPEP DOLK DOLPP1 DTNA DUT ECT2 EEF1A2 EEIG2 EFS EIF4EBP2 EPB41 EPCAM EPS15L1 ERBB2 ERF ESR1 EVL FAM107B FAM241A FANCD2 FAR1 FAT4 FBLN1 FBP1 FBXO27 FDFT1 FGFR4 FHIP2A FIGNL1 FOLR1 FOXA1 FOXM1 FREM2 FRK FUT8 FZD6 G6PC3 GAB2 GABARAP GALNT16 GALNT6 GBP2 GC GCA GCH1 GDF15 GFPT1 GFRA1 GOLGA2 GPAT3 GPR107 GPT2 GRK6 GSDMD GULP1 H1-2 H1-3 HBA1 HBD HDGFL3 HELB HELLS HID1 HMGCS1 HOOK2 HSPA4L HSPB1 HSPB8 IDI1 IFIH1 IFRD1 IGF1R IGFBP4 IGFBP5 INCENP INPP5F INS IRF6 IRF9 ISG15 ISG20 ISOC1 ITGA2 ITGB5 ITPK1 JTB KBTBD6 KCTD15 KDELR3 KHDRBS3 KIAA2013 KIF20A KNSTRN KYNU LGALS3BP LIN37 LITAF LMBR1 LMCD1 LMX1B LONRF2 LRATD2 LRPAP1 LRRC8B LSM14B LURAP1L MACF1 MAGI3 MAPK1IP1L MAPT MARVELD1 MARVELD3 MB21D2 MBTPS2 MCRIP2 MDK MED13L MEGF9 METTL8 MLKL MPDZ MPV17L2 MTHFD2 MTMR4 MUC5B MUTYH MXRA7 MYO6 MZT2B N4BP3 NAA38 NAALADL2 NAB2 NCAM2 NEIL2 NFIA NGRN NINJ1 NOS1AP NOVA2 NPEPPS NPRL3 NUCB2 OAS3 OCLN OS9 OSBPL10 OTUD5 P2RX4 P2RX7 PAGR1 PAIP1 PARP14 PCBD2 PCDH10 PCDH19 PDK3 PDZD11 PDZRN3 PEG10 PEX1 PGPEP1 PGR PKIB PKP2 PLA2G12A PLD6 PLPP6 POLI PPIL6 PPP1R3B PPP1R9A PREX1 PRR3 PRR36 PRRT3 PRSS23 PSAT1 PSPH PTBP2 PTGR1 PTPRF PTTG1IP RAB17 RAB24 RAB26 RAB27B RAB30 RALGPS2 RAP1GAP RARA RBM23 RBM33 RBM38 RCHY1 RERG RHPN2 RIPK2 RMND1 RNF149 RNF185 RNF216 RP2 RPL27A RPP25 RXYLT1 S1PR3 SACK1B SAPCD2 SAR1A SC5D SCD SCRN1 SCRT1 SDF2L1 SDHAF4 SEC24D SELENOS SEMA4C SERF2 SH3BP1 SHOC2 SIRT1 SKP2 SLAIN1 SLC1A4 SLC27A4 SLC29A1 SLC2A1 SLC35A1 SLC35A3 SLC35E1 SLC35E3 SLC35F6 SLC39A10 SLC39A9 SLC3A2 SLC43A2 SLC5A8 SLC7A11 SLC7A2 SLC7A5 SLFN5 SMIM7 SMTN SNAPC3 SNX18 SNX9 SOX10 SP1 SPART SPDEF SRBD1 ST8SIA4 STARD10 STX18 SULT1A1 SULT1A3 SYT1 SYTL2 TBC1D30 TEX30 TFF1 TFF3 TGFB3 THBS1 TIMELESS TJP3 TLCD4 TM7SF2 TMCO1 TMEM128 TMEM168 TMEM9 TMOD2 TMSB15A TRIM25 TRIM3 TRIM36 TRMT6 TRPS1 TSSC4 TTC39A UBE2L6 UGT1A6 UNC5C USP11 USP33 WBP2 WDR11 WDR17 WDR76 YBX2 YIPF6 YY1AP1 ZBTB10 ZCCHC7 ZNF35 ZNF467 ZNF497 ZNF718 ZNF783

Column: 44321_2025_342_MOESM3_ESM.xlsx-B_-_D538G_DA_ProtUp-SYMBOL
Genes (598): A2ML1 ABCC1 ABCC3 ABHD17B ABLIM1 ABLIM3 ABRACL ACAA2 ACAD8 ACADM ACADS ACADVL ACAP3 ACE2 ACOT13 ACOT9 ACOX1 ACP1 ACP6 ACSBG1 ACSF2 ACSL1 ACSS3 ACVR2A ACYP2 ADGRA2 ADISSP ADK AGRN AHNAK AHNAK2 AKAP12 AKR1C3 ALCAM ALDH1A3 ALDH3A1 ALDH3B1 ALPP ANKRD13A ANKRD2 ANKRD50 ANO6 ANP32A ANXA1 ANXA11 ANXA2 ANXA4 APRT AQP3 ARF5 ARHGAP26 ARHGDIA ARHGEF37 ARMC1 ARPC1A ARRB1 ASAP1 ASAP2 ASAP3 ATP1B3 ATP5F1A ATP5F1B ATP5F1C ATP5MG ATP5MK ATP5PF ATP5PO ATPAF2 B3GLCT B3GNT3 B4GALT4 BAIAP2 BAIAP2L1 BARD1 BATF BCAR3 BCL2L1 BCL6 BMP7 BORCS6 BPNT1 BRSK2 C1GALT1 C1GALT1C1 C1orf116 C1orf21 CA2 CA8 CABP1 CALCOCO1 CALD1 CALHM2 CALML5 CAMK2N1 CAPN13 CAPN2 CARMIL2 CASP14 CASTOR1 CASTOR2 CAV1 CAVIN1 CCND1 CCNYL1 CD109 CD151 CD47 CD58 CD59 CD81 CDC42EP3 CDC42EP4 CDCA4 CDKN2B CEACAM5 CES2 CHCHD10 CHCHD7 CHD5 CHML CHMP1B CHPT1 CISD1 CISD3 CKM CLDN7 CLIC3 CLTB CMBL COA6 COASY COL4A1 COL5A1 COL6A1 COL6A2 COMTD1 CORO2A CORO7 COTL1 COX11 COX5A COX5B COX6C COX7A2 COX7A2L COXFA4 CPEB4 CRAT CREG1 CRYAB CSRP2 CTNNBL1 CTSA CTSB CUTA CXCL6 CYB5A CYCS CYP4F22 CYP4F3 DAB2 DBI DCXR DDC DENND2C DIAPH2 DISC1 DLD DLG5 DMAC2L DOCK1 DOCK4 DSG2 DSTN DYNC1I1 ECH1 EEIG1 EFHD1 EIF4A2 ENDOG ENPP1 ENPP4 EPB41L2 EPHA2 EPN2 ERLIN2 ETFA ETFB ETFDH ETHE1 ETNK1 EXOG EZR F3 FABP5 FADS1 FAM43A FBXL8 FBXO2 FBXO5 FERMT2 FGD4 FHL1 FHL2 FIS1 FKBP11 FKBP5 FKBP9 FLNB FLRT3 FN1 FOSL2 FOXO1 FSTL3 FUCA1 FUNDC2 FXYD3 GALK1 GALNT2 GALT GBP7 GDPD3 GGNBP2 GHITM GIPC1 GLRX2 GLUD1 GLUL GM2A GMPR GNAI1 GNAO1 GNB2 GORASP1 GPC1 GPN3 GPRC5A GSR GSTA3 GSTA4 GSTK1 GUK1 GUSB H3C1 HDAC7 HERC4 HIC2 HIP1R HK1 HMCN1 HNRNPD HOMER2 HOMER3 HPDL HSD11B2 ID3 IDH3G IDUA IFT25 IGF2BP2 IGF2BP3 IL18 ILRUN ISOC2 ITGA6 ITGB6 ITM2B ITPRIP JAK1 JPH4 JUNB KANK2 KGD4 KLF3 KLK6 KLRG2 L1CAM LAGE3 LAMA3 LAMA5 LAMB2 LAMB3 LAMC1 LAMTOR2 LDHA LDLRAP1 LEF1 LGALS1 LGALS3 LHFPL2 LIMCH1 LMAN2L LMO7 LOXL2 LPIN1 LSM2 LSM5 LYN LYRM4 LYRM9 MAOA MAP1B MAP2 MAP7D2 MARCKS MB MCCC2 MCU MDH2 MELTF MFGE8 MFN2 MGLL MGST1 MICAL1 MLEC MPC1 MPZL2 MRPS10 MRPS11 MT-CO3 MTFMT MTFR1L MTSS2 MUC1 MVP MYC MYDGF MYO1E MYPN N4BP2L2 NAAA NAMPT NDRG1 NDRG4 NDUFA10 NDUFA11 NDUFA13 NDUFA6 NDUFAB1 NDUFS1 NDUFS3 NEBL NEDD8 NEDD9 NEK2 NEK7 NEU1 NEURL1 NFIC NHS NIBAN2 NIP7 NOP10 NPC1 NPC2 NPEPL1 NR1H2 NRP2 NUDT16 NWD2 OAT OGDH OGDHL OPLAH OTULINL P3H2 P4HA1 P4HA2 PADI2 PAPSS2 PARP2 PAX9 PCTP PCYOX1L PDK4 PDLIM1 PDLIM2 PDXK PEAK1 PER1 PET100 PFKFB2 PGAM1 PGC PGM2 PHLDA3 PHLDB2 PI4K2A PIAS3 PIGU PLCD1 PLEC PLOD2 PLOD3 PLPP1 PLSCR3 PMFBP1 PMM1 PMPCB PNMA1 POFUT1 POLB POLR2K PON2 POP7 PPIA PPL PPP2CB PRDX5 PRKCD PRMT1 PROSER2 PRR15L PSAP PSMA3 PSMB3 PSMB4 PSMG1 PSMG3 PTAR1 PTEN PTGES PTK2B PTP4A2 PTPRJ PXN PYGB PYGL QKI RAB11FIP1 RAB4A RAB6B RAB6D RAD51 RALY RAN RAP2C RARG RASAL1 RBMXL1 RBPMS RDX RHBDF1 RHOBTB3 RMDN1 RND3 RNF170 RPL22 RPL30 RPL35 RPL38 RPLP0 RPP21 RPS16 RPS17 RPUSD3 RTL6 RTL8C RTN1 RUNX1 S100A10 S100A11 S100A13 S100A14 S100A16 S100A2 S100A4 S100A6 S100A7 S100A8 S100A9 S100P SACK1A SASH1 SASS6 SCLT1 SCNN1B SCNN1G SEC14L2 SERPINA3 SERPINB5 SFN SFXN3 SGK1 SH2D3A SH3BGRL SH3TC1 SH3YL1 SHMT1 SHROOM3 SKA3 SLC22A5 SLC25A20 SLC25A24 SLC25A3 SLC25A5 SLC26A2 SLC66A2 SLC9A1 SMYD3 SNRPB SNRPD3 SNRPF SNX27 SOWAHC SOX9 SPNS1 SPRR1B SPRR3 SPSB1 SQOR SRD5A3 SRGAP2 SRGAP2C SRI SRM SSH1 STAT5B STK38 STK39 STOM STXBP5 STXBP6 SULT1E1 SULT2A1 SUMO2 SUMO3 SUN2 SYBU SYDE2 TACC2 TACO1 TAGLN TAX1BP3 TBC1D14 TBC1D2 TBC1D8 TCAF2 TCEAL3 TCEAL4 TCP11L1 TEAD1 TES TFAP2D TFCP2L1 TFEB TGM1 TGM2 THEM4 TIMP2 TMBIM6 TMEM120A TMEM127 TMEM134 TMEM17 TMEM43 TMSB10 TNFRSF10B TNS3 TNS4 TOM1 TOM1L2 TOMM5 TP53 TP53I3 TPD52 TPM1 TPP1 TPPP3 TRIM13 TRIM29 TSC22D3 TTC39B TUBA4A TUFT1 UBE2I UGCG UGP2 UPK3BL1 VDAC1 VDAC2 WARS2 WDR45B WDR77 WIPI1 XPA XPNPEP1 ZBBX ZFP36L1 ZFYVE21 ZNF114 ZNF184 ZNF185 ZNF324 ZNF395 ZNF875 ZSCAN29

Column: 44321_2025_342_MOESM3_ESM.xlsx-C_-_Y537S_DA_ProtDown-SYMBOL
Genes (333): A2M ABAT ABCA12 ABCG2 ABHD17C ACLY AFG1L AGR2 AHSG AIFM2 AKR1A1 AKR1C1 AMOT ANKRD46 ANXA3 ANXA6 AP1AR AP1M2 AP1S2 AP2B1 APOC2 APOC3 ARAP1 AREG ARL3 ARL6IP5 ARMC9 ARMCX3 ASNS AZI2 B4GALNT1 BASP1 BBC3 BCAT1 BCL2 BCL2L11 BLVRA BRD9 BRI3BP BSPRY C1orf226 C3 CALB2 CANT1 CAP2 CASP6 CASP7 CCDC74A CDC123 CEBPA CELSR2 CFAP100 CLDN3 CLU COL9A3 CRABP1 CRABP2 CRELD1 CXXC5 DBNDD1 DCDC2 DCPH1 DGKE DHCR24 DHCR7 DHX34 DKK1 DOK7 DPYSL2 DTNA ECI2 EEIG2 EIF2AK2 ELAPOR1 EPCAM EPS15L1 ESYT1 EVL FAM241A FANCD2 FAR1 FAT4 FBLN1 FBP1 FBP2 FDFT1 FHIP2A FKBP4 FOLR1 FOXA1 FREM2 FRK FUT8 GAB2 GALNT3 GALNT7 GBP2 GCA GCH1 GDAP1 GDF15 GFPT1 GFRA1 GGPS1 GNG5 GOLGA2 GOLPH3L GPAT3 GPD1L GPR39 GPRC5C GPT2 GREB1 GULP1 HAUS4 HBA1 HBD HDGFL3 HID1 HMGCS1 HSD3B7 HSDL1 HSPA4L ICA1 IDI1 IFRD1 IGF1R IGFBP2 IGFBP4 IGFBP5 IGSF3 IKBIP INS IRF6 IRF9 ISG15 ISG20 ISOC1 ITGA2 ITPK1 JKAMP JPH1 JTB KCTD15 KDELR1 KDELR3 KIAA2013 KYNU LCP1 LGALS3BP LMBR1 LMCD1 LMX1B LONRF2 LRATD1 LRATD2 LRPAP1 LRRC8B LURAP1L LXN MACF1 MAGI3 MAPK13 MAPT MAST4 MB21D2 MBOAT7 MDK MED13L MEGF9 METTL8 MLKL MOCS2 MREG MTHFD2 MUC5B MVD MYOC NAALADL2 NAB2 NCAM2 NEIL2 NEMP1 NHERF2 NINJ1 NMD3 NMI NOS1AP NUCB2 OAS1 OAS3 OCLN OLFM1 PAIP1 PALLD PANK1 PARP14 PCDH19 PCDHB2 PCK2 PCP4 PDE4D PDK3 PDLIM3 PDZK1 PECR PEG10 PEX1 PGM3 PGPEP1 PGR PHGDH PKIB PKP2 PLA2G6 PLD6 PPM1E PPP1R3B PPP1R9A PRAG1 PRDX1 PREX1 PRR36 PRRT3 PRSS23 PSAT1 PSME2 PSPH PTGR1 PTP4A1 RAB11A RAB17 RAB18 RAB19 RAB1B RAB30 RAB31 RALGPS2 RARA RBBP8 RBM47 RCHY1 RELL1 RERG RHPN2 RIGI RIPK2 RMND1 RNF138 RNF216 RNFT1 RP2 RXYLT1 SACK1B SAR1A SCAI SCD SCIN SCRN1 SCRT1 SEC23B SEC24D SECISBP2L SELENOF SEMA4C SERPINA1 SKP2 SLAIN1 SLC12A2 SLC1A4 SLC1A5 SLC27A2 SLC27A4 SLC29A1 SLC2A1 SLC30A5 SLC35A1 SLC35A3 SLC35E1 SLC35E3 SLC3A2 SLC43A2 SLC5A8 SLC7A11 SLC7A2 SLC7A5 SLFN5 SMIM19 SMIM7 SMPDL3B SNX18 SNX9 SPART SPDEF ST8SIA4 STARD10 STAT1 STMN3 SULT1A1 SYT1 SYTL2 TARS1 TBC1D30 TEX30 TFF1 TFF3 THBS1 TJP3 TLCD4 TMEM128 TMEM38B TMEM63B TMEM9 TMOD2 TPBG TRAF5 TRIM3 TRIM36 TRPS1 TTC39A UBE2L6 UBE2S UGT1A6 UQCC5 USP11 WARS1 WBP2 WDR11 WFS1 YBX2 YIPF1 YIPF4 YIPF6

Column: 44321_2025_342_MOESM3_ESM.xlsx-D_-_Y537S_DA_ProtUp-SYMBOL
Genes (355): A2ML1 ABCC3 ABLIM3 ACAA2 ACADM ACE2 ACOT2 ACOX3 ACP6 ACSBG1 ACSF2 ACSL1 ACSS3 ACVR2A AGRN AHNAK AKAP1 AKAP12 ALCAM ALDH1A3 ALDH3A1 ALDH3B1 ALPP ANKRD13A ANO6 ANXA1 ANXA11 ANXA2 AQP3 ARHGAP26 ARHGAP29 ARHGEF37 ARRB1 ASAP1 ASAP3 ATF1 ATP1B3 ATP6V1C2 B3GNT3 BAIAP2 BATF BCAR3 BCL6 BMAL1 BRI3 C19orf33 C1GALT1 C1orf116 C1orf21 CA2 CABP1 CALCOCO1 CALD1 CALML5 CAMK2N1 CAPN13 CAPN2 CAPS CARMIL2 CASP14 CASTOR1 CAT CAV1 CAVIN1 CCNYL1 CD59 CD81 CDC42EP3 CDKN2B CEP192 CES2 CHCHD10 CHCHD7 CHD5 CHPT1 CISD1 CKM CLIC3 CLTB CMBL CNBP COA4 COASY COL4A1 COL5A1 COL6A1 CORO1A COTL1 COX6B1 COX7A2L COX7B COXFA4 CRYAB CSRP2 CYP1A1 CYP4F22 CYP4F3 DAB2 DBI DCBLD2 DDC DLG5 DOCK4 DSG2 DYNC1I1 EFHD1 EGLN1 EIF4A2 ELF3 ELOVL5 ENDOG ENPP1 EPHA2 EPPK1 ESYT2 ETFDH EZR F3 FADS1 FAM234B FAM43A FAM50B FBXO2 FBXO5 FERMT2 FGD3 FHL1 FHL2 FKBP5 FLNB FLRT3 FN1 FOSL2 FOXO1 FSTL3 GAL GALNT2 GDPD3 GIPC1 GNAI1 GNAO1 GOLM1 GPC1 GPRC5A GSR GSTA3 GSTA4 GSTO2 HEBP1 HIC2 HMCN1 HOMER3 HPDL HSD11B2 IDH2 IDH3G IDUA IFNGR1 IGF2BP2 IGF2BP3 IKZF1 IL17RC IL18 IL6ST ILRUN ITGA6 ITPRIP JAK1 JPH2 JUNB KANK2 KIF5C KLF3 KLK6 KLRG2 L1CAM LAMA3 LAMA5 LAMB2 LAMB3 LAMC1 LEF1 LGALS1 LGALS3 LHFPL2 LIMA1 LIMCH1 LMO7 LOXL2 LPIN1 LYN MAOA MAP2 MAP7D2 MCCC2 MELTF MICAL1 MLEC MPZL2 MTFR1L MTSS2 MUC1 MUTYH MYH3 MYO1E MYPN N4BP2L2 NAMPT NDRG1 NEBL NEDD9 NEK7 NEURL1 NFIC NIBAN2 NPC1 NPC2 NRP2 NWD2 OGDHL P3H2 P4HA2 PADI3 PALM3 PAPSS2 PAX9 PDK4 PDLIM1 PDLIM2 PEA15 PEPD PER1 PGC PGCKA1 PHLDB2 PKP3 PLEC PLPP1 PLSCR3 POLB PON2 PPL PRKCD PROSER2 PSAP PTAR1 PTGES PTPRJ PXN QKI RAD51 RARG RASAL1 RHBDF1 RHOBTB3 RIPK4 RNF170 RPUSD3 RRAS RTN1 RUNX1 S100A10 S100A11 S100A16 S100A2 S100A4 S100A7 S100A8 S100A9 S100P SACK1A SCAPER SCNN1B SCNN1G SEC14L2 SERPINA3 SERPINB5 SFN SFXN3 SGK1 SH3PXD2B SH3TC1 SHMT1 SLC16A1 SLC22A5 SLC26A2 SLC9A1 SNAI2 SNX27 SOX9 SPRR1B SPRR3 SPSB1 SRD5A3 SRGAP2 SRGAP2C SRM STARD3 STK39 STOM STXBP6 SULT1E1 SULT2A1 SUN2 SYBU TACC2 TACSTD2 TAF6 TAGLN TAGLN2 TBC1D10A TBC1D14 TBC1D2 TBC1D8 TCAF2 TCEAL3 TCEAL4 TCTN2 TEAD1 TES TFCP2L1 TFE3 TFEB TGM1 TGM2 THEM4 TIMP2 TMBIM6 TMEM164 TMEM175 TMEM186 TMEM40 TMSB10 TNFRSF10B TNS3 TOM1L2 TPM1 TPPP3 TRIM29 TRIP10 TSC22D3 TSPYL5 TUFT1 UGP2 UNC5A UPK3BL1 USP28 WWC3 YWHAQ ZFP36L1 ZNF114 ZNF185 ZNF217 ZNF395 ZYX

Column: 44321_2025_342_MOESM4_ESM.xlsx-A_-_D538G_Dex_8h_FDR0_05_LogFC1-SYMBOL
Genes (445): ABCC8 ABLIM3 ACACB ACKR3 ACP3 ADAMTS8 ADAMTSL4 ADRA2A ADRB2 AFAP1L2 AFF3 AKR1D1 ALCAM AMIGO2 AMOT AMOTL1 ANGPTL4 ANKRD29 ANKRD33B ANKRD35 ANTXR2 APCDD1 AQP11 AQP4 ARAP3 ARC ARHGAP26 ARHGAP40 ARHGEF37 ARID5B ARMC12 ARRB1 ARSK ASAP3 ASCL2 ATOH8 ATOSA ATP13A4 AZGP1 B3GNT2 B3GNT5 B3GNT6 B3GNT7 BAMBI BBX BCAS1 BCL6 BHLHE40 BIRC3 BMF C14orf132 C8orf44-SGK3 CA2 CABP1 CALB1 CALML5 CAPRIN2 CASTOR1 CBLL1 CCDC177 CD59 CDC42EP3 CDC42EP4 CDH13 CDK14 CEACAM5 CEBPD CEP126 CHD5 CHN2 CLDN1 CLMN CLPSL1 CMBL CNTNAP2 COL12A1 COL2A1 COL4A6 COLEC12 COMP CORO2B CPEB4 CRAT CRTAC1 CRY2 CRYAB CSF1R CSRNP1 CTTNBP2 CXCL12 CXCL13 CYP4F22 CYP4F3 CYP4F8 DAB2 DDC DIO2 DKK1 DLG5 DOCK4 DUSP1 DUSP5 EDN2 EFHD1 EFNA1 EFR3B EGR3 EHF ELF5 ELL2 ELOVL1 ELOVL5 EMP1 EMX1 ENPP1 ENPP3 ENTREP1 EPGN EPHA4 ERRFI1 ETNK2 F3 FADS1 FADS3 FAM13A FAM171B FAM234B FAM43A FAM78A FAR2 FBLN5 FBXL16 FERMT2 FGF18 FHL3 FKBP5 FNDC4 FOSL2 FOXA1 FOXI1 FOXO1 FRMD5 FRMD6 FYB2 GADD45B GADD45G GASK1B GDPD3 GEM GGT5 GJA1 GMPR GNAO1 GNMT GOLGA7B GPAT3 GPR153 GPR158 GPR39 GPR68 GRAMD2A GRINA GSG1 HAAO HGD HIPK2 HIVEP3 HNMT HOXB2 HS6ST3 HSD11B2 HTR3A IER3 IGSF22 IL6R INPP1 INSYN2A IP6K3 IPCEF1 IRF1 IRX2 ITGA10 JAK2 JPH2 JUN KALRN KCNH7 KCNJ11 KCNMA1 KIAA1210 KIF5C KLF4 KLF6 KLF9 KLK10 KLK11 KLK12 KLK13 KLK2 KLK3 KLK4 KLK6 KLK8 KLRG2 KRT15 KRT16 KRT3 KRT32 KRT5 LAMA3 LDB3 LDLRAD3 LEF1 LHX6 LMO7 LRATD1 LRP2 LYPD1 LYPD3 MAFB MAFF MAMLD1 MAN1A1 MAOA MAP1B MAP3K5 MAP7D2 MEAF6 MEGF9 MEIS2 MFSD6 MICAL2 MINDY4B MOB3B MPPED2 MRFAP1 MSX2 MT1X MT2A MTCL1 MYBL1 MYO10 MYO16 MYO1E MYOT MYPN NAIP NAMPT NAV2 NCF4 NDRG1 NEBL NEDD4L NEURL1 NEXMIF NFKBIA NNMT NPPC NR2F2 NR4A1 NRP2 NXPH3 OR7A5 OTOF OTULINL P2RX7 P3R3URF-PIK3R3 PAK3 PBX1 PCED1B PDE4B PDK4 PER1 PGC PGLYRP2 PHACTR3 PHOSPHO1 PIK3R3 PIP5K1B PISD PKP2 PLD1 PLEKHD1 PLEKHH2 PLXNA2 PMP22 PPARGC1B PPP1R3A PRAG1 PRICKLE1 PRKAB2 PRKCE PRLR PRR15L PRR20G PRRT1B PSCA PSD4 PTGER2 PTGER4 PTGES PTPRM RAB11FIP1 RAB27B RASD2 RASSF8 RCAN1 REL RFESD RGS16 RGS2 RHOBTB2 RIMBP3B RLN3 RND1 ROPN1L RP1 RPS6KA2 RUNX1 S100P SCARA3 SCML4 SCNN1B SCNN1G SEC14L2 SERHL2 SERPINA3 SERPINA5 SERPINE1 SFMBT2 SGK1 SGK3 SH3PXD2B SH3TC1 SH3TC2 SHROOM3 SIAH2 SIDT2 SIK1 SLC16A5 SLC16A6 SLC22A23 SLC25A18 SLC26A2 SLC26A3 SLC2A14 SLC2A5 SLC37A2 SLC38A4 SLC45A1 SLC6A19 SLCO2A1 SLCO5A1 SMIM41 SMOC1 SMOX SNAI2 SNRPN SNURF SOCS3 SORBS1 SOX11 SOX2 SOX4 SP6 SPSB1 SPTSSB SQOR SRGAP3 SRPX2 SSTR2 ST8SIA4 STAC2 STAT5A STEAP1 STK39 STMN4 STOM STON1 STON1-GTF2A1L STOX1 STXBP5L SULT2A1 SYBU SYNGR4 SYNPO2 SYNPO2L TAOK3 TBC1D10A TBC1D2 TBC1D8 TBX20 TEAD1 TENT5A TENT5B TENT5C TESK2 TEX35 TFAP2C TFCP2L1 TFEB TG TGM2 TGM5 TH TLR2 TMEM164 TMEM265 TMEM63C TMPRSS2 TNFRSF11B TNFSF15 TNS4 TOX2 TPCN1 TPM1 TPRG1 TRIM29 TRIM35 TRIML2 TRNP1 TSPYL4 TTC21A TUBA3C TUBA3D TUBA3E TWIST2 ULK2 UMODL1 USP2 VRTN VXN WNT16 WNT4 WNT5B WNT6 WWC3 XKRX XYLT1 ZBTB16 ZFP36 ZNF521 ZNF552 ZNF704 ZNRF1

Column: 44321_2025_342_MOESM4_ESM.xlsx-A_-_D538G_Dex_8h_FDR0_05_LogFC1-GENEID
Genes (447): ABCC8 ABLIM3 ACACB ACKR3 ACP3 ADAMTS8 ADAMTSL4 ADRA2A ADRB2 AFAP1L2 AFF3 AKR1D1 ALCAM AMIGO2 AMOT AMOTL1 ANGPTL4 ANKRD29 ANKRD33B ANKRD35 ANTXR2 APCDD1 AQP11 AQP4 ARAP3 ARC ARHGAP26 ARHGAP40 ARHGEF37 ARID5B ARMC12 ARRB1 ARSK ASAP3 ASCL2 ATOH8 ATOSA ATP13A4 AZGP1 B3GNT2 B3GNT5 B3GNT6 B3GNT7 BAMBI BBX BCAS1 BCL6 BHLHE40 BIRC3 BMF C14orf132 C8orf44-SGK3 CA2 CABP1 CALB1 CALML5 CAPRIN2 CASTOR1 CBLL1 CCDC177 CD59 CDC42EP3 CDC42EP4 CDH13 CDK14 CEACAM5 CEBPD CEP126 CHD5 CHN2 CLDN1 CLMN CLPSL1 CMBL CNTNAP2 COL12A1 COL2A1 COL4A6 COLEC12 COMP CORO2B CPEB4 CRAT CRTAC1 CRY2 CRYAB CSF1R CSRNP1 CTTNBP2 CXCL12 CXCL13 CYP4F22 CYP4F3 CYP4F8 DAB2 DDC DIO2 DKK1 DLG5 DOCK4 DUSP1 DUSP5 EDN2 EFHD1 EFNA1 EFR3B EGR3 EHF ELF5 ELL2 ELOVL1 ELOVL5 EMP1 EMX1 ENPP1 ENPP3 ENTREP1 EPGN EPHA4 ERRFI1 ETNK2 F3 FADS1 FADS3 FAM13A FAM171B FAM234B FAM43A FAM78A FAR2 FBLN5 FBXL16 FERMT2 FGF18 FHL3 FKBP5 FNDC4 FOSL2 FOXA1 FOXI1 FOXO1 FRMD5 FRMD6 FYB2 GADD45B GADD45G GASK1B GDPD3 GEM GGT5 GJA1 GMPR GNAO1 GNMT GOLGA7B GPAT3 GPR153 GPR158 GPR39 GPR68 GRAMD2A GRINA GSG1 HAAO HGD HIPK2 HIVEP3 HNMT HOXB2 HS6ST3 HSD11B2 HTR3A IER3 IGSF22 IL6R INPP1 INSYN2A IP6K3 IPCEF1 IRF1 IRX2 ITGA10 JAK2 JPH2 JUN KALRN KCNH7 KCNJ11 KCNMA1 KIAA1210 KIF5C KLF4 KLF6 KLF9 KLK10 KLK11 KLK12 KLK13 KLK2 KLK3 KLK4 KLK6 KLK8 KLRG2 KRT15 KRT16 KRT3 KRT32 KRT5 LAMA3 LDB3 LDLRAD3 LEF1 LHX6 LMO7 LOC102724428 LRATD1 LRP2 LYPD1 LYPD3 MAFB MAFF MAMLD1 MAN1A1 MAOA MAP1B MAP3K5 MAP7D2 MEAF6 MEGF9 MEIS2 MFSD6 MICAL2 MINDY4B MOB3B MPPED2 MRFAP1 MRFAP1L2 MSX2 MT1X MT2A MTCL1 MYBL1 MYO10 MYO16 MYO1E MYOT MYPN NAIP NAMPT NAV2 NCF4 NDRG1 NEBL NEDD4L NEURL1 NEXMIF NFKBIA NNMT NPPC NR2F2 NR4A1 NRP2 NXPH3 OR7A5 OTOF OTULINL P2RX7 P3R3URF-PIK3R3 PAK3 PBX1 PCED1B PDE4B PDK4 PER1 PGC PGLYRP2 PHACTR3 PHOSPHO1 PIK3R3 PIP5K1B PISD PKP2 PLD1 PLEKHD1 PLEKHH2 PLXNA2 PMP22 PPARGC1B PPP1R3A PRAG1 PRICKLE1 PRKAB2 PRKCE PRLR PRR15L PRR20G PRRT1B PSCA PSD4 PTGER2 PTGER4 PTGES PTPRM RAB11FIP1 RAB27B RASD2 RASSF8 RCAN1 REL RFESD RGS16 RGS2 RHOBTB2 RIMBP3B RLN3 RND1 ROPN1L RP1 RPS6KA2 RUNX1 S100P SCARA3 SCML4 SCNN1B SCNN1G SEC14L2 SERHL2 SERPINA3 SERPINA5 SERPINE1 SFMBT2 SGK1 SGK3 SH3PXD2B SH3TC1 SH3TC2 SHROOM3 SIAH2 SIDT2 SIK1 SLC16A5 SLC16A6 SLC22A23 SLC25A18 SLC26A2 SLC26A3 SLC2A14 SLC2A5 SLC37A2 SLC38A4 SLC45A1 SLC6A19 SLCO2A1 SLCO5A1 SMIM41 SMOC1 SMOX SNAI2 SNRPN SNURF SOCS3 SORBS1 SOX11 SOX2 SOX4 SP6 SPSB1 SPTSSB SQOR SRGAP3 SRPX2 SSTR2 ST8SIA4 STAC2 STAT5A STEAP1 STK39 STMN4 STOM STON1 STON1-GTF2A1L STOX1 STXBP5L SULT2A1 SYBU SYNGR4 SYNPO2 SYNPO2L TAOK3 TBC1D10A TBC1D2 TBC1D8 TBX20 TEAD1 TENT5A TENT5B TENT5C TESK2 TEX35 TFAP2C TFCP2L1 TFEB TG TGM2 TGM5 TH TLR2 TMEM164 TMEM265 TMEM63C TMPRSS2 TNFRSF11B TNFSF15 TNS4 TOX2 TPCN1 TPM1 TPRG1 TRIM29 TRIM35 TRIML2 TRNP1 TSPYL4 TTC21A TUBA3C TUBA3D TUBA3E TWIST2 ULK2 UMODL1 USP2 VRTN VXN WNT16 WNT4 WNT5B WNT6 WWC3 XKRX XYLT1 ZBTB16 ZFP36 ZNF521 ZNF552 ZNF704 ZNRF1

Column: 44321_2025_342_MOESM4_ESM.xlsx-B_-D538G_Dex_24h_FDR0_05_LogFC1-SYMBOL
Genes (797): A2ML1 ABAT ABCC6 ABCC8 ABCG2 ABLIM3 ACACB ACE2 ACKR3 ACOX2 ACSL1 ADAM23 ADAMTS19 ADAMTS7 ADAMTS8 ADAMTS9 ADAMTSL4 ADCY7 ADGRE2 ADGRL2 ADRA1B ADRB2 AFAP1L2 AFF2 AFF3 AGBL4 AHNAK AHNAK2 AKNAD1 AKR1D1 ALCAM ALOX15B ALPG ALPL ALPP AMIGO2 AMOT AMOTL1 ANGPTL4 ANK1 ANKRD30A ANKRD35 ANTXR2 ANXA1 ANXA2 ANXA3 ANXA6 APCDD1 APOL4 AQP11 AQP4 ARAP3 ARC AREG ARHGAP24 ARHGAP26 ARHGAP40 ARHGEF37 ARHGEF6 ARID5B ARL4D ARMC12 ARMC9 ARRB1 ARSK ASAP3 ATOH8 ATOSA ATP13A4 ATP8B3 ATRNL1 ATXN1 AZGP1 B3GALNT1 B3GNT2 B3GNT5 BAMBI BBX BCAS1 BCL2 BCL6 BEAN1 BEND5 BEST2 BHLHE40 BHLHE41 BIRC3 BMF BOC BST1 BTG1 BTN3A1 BTN3A3 C14orf132 C1QTNF6 C1orf116 C1orf21 C5AR2 CA2 CAB39L CABLES1 CABP1 CACNA1D CACNB4 CADM1 CALB2 CALHM3 CALML5 CAMK1D CAPN13 CAPN2 CAPRIN2 CARMIL2 CASP14 CASTOR1 CAV1 CBLL1 CCDC152 CCDC170 CCDC3 CCDC83 CCN2 CCR1 CD248 CD59 CD68 CDC42EP3 CDC42EP4 CDH13 CDK6 CDSN CEACAM6 CEP126 CHD5 CHST1 CISH CLCF1 CLDN1 CLEC3A CLEC7A CLPSL2 CLSTN2 CLU CMBL CMKLR2 CNTNAP2 COL12A1 COL16A1 COL4A4 COL4A5 COL4A6 COL5A1 COL6A1 COLEC12 COLGALT2 COMP CORO2B CPB2 CPLX2 CRACD CRAT CRISPLD1 CRMP1 CRTAC1 CRYAB CSF1R CSGALNACT1 CSTA CTNND2 CTSE CTTNBP2 CXCL12 CXCL13 CXCR4 CXXC4 CYP24A1 CYP4F12 CYP4F2 CYP4F22 CYP4F3 CYP4F8 DAB2 DCLK1 DCPH1 DDC DEGS1 DENND2B DENND3 DENND5B DEPTOR DIO2 DIRAS2 DKK1 DLC1 DLG5 DNER DOCK4 DOCK5 DSCAM DSP DTX1 DTX3L DUSP1 DUSP10 DUSP5 EDN2 EDN3 EEIG2 EFHD1 EFNB2 EFR3B EHF ELL2 ELOVL1 ELOVL2 ELOVL5 EMP1 EMX1 ENC1 ENOX1 ENPP1 ENPP3 ENTPD3 EPAS1 EPGN EPHA2 EPHA4 EPHB6 ERBB4 ERP27 ERRFI1 ESR1 ETNK2 ETNPPL ETS2 EVA1C F3 F7 FADS1 FADS3 FAM107B FAM171B FAM241A FAM3B FAM43A FBLIM1 FBLN5 FBP1 FBXL16 FBXO32 FERMT2 FGD3 FGF18 FGFR1 FKBP5 FLRT3 FLT3 FOSL2 FOXA1 FOXD3 FOXI1 FOXO1 FOXP2 FOXQ1 FREM2 FRK FSTL3 FTCD FUT8 FXYD6 FYB2 FZD4 GADD45B GADD45G GALNT2 GALNTL6 GASK1B GATA4 GCA GCNA GDF15 GDPD3 GEM GFRA1 GJB3 GLRX GMPR GNAO1 GNMT GOLGA7B GPAT3 GPC6 GPD1 GPER1 GPM6B GPR153 GPR158 GPR161 GPR162 GPR39 GPR68 GPR87 GRAMD1C GRAMD2A GREB1L GRINA GSG1 HAPLN3 HDAC9 HERC4 HERC5 HGD HIPK2 HIVEP3 HLA-DRB1 HMCN1 HOMER3 HOXB2 HOXB5 HRCT1 HS6ST2 HS6ST3 HSD11B2 HSH2D HTR3A IER3 IFIH1 IGF2 IGSF1 IL15RA IL17RE IL6R INHA INPP4B INS-IGF2 INSYN2A IP6K3 IRF1 IRX2 ITGA10 ITGA2 ITGB5 ITGB6 ITPRIP IVL JADE2 JAK2 JPH2 JUN KALRN KCNH1 KCNH7 KCNJ11 KCNJ3 KCNMA1 KDR KIAA1210 KIF5C KITLG KLF5 KLF6 KLF9 KLHL13 KLHL29 KLHL38 KLK10 KLK11 KLK12 KLK13 KLK14 KLK2 KLK3 KLK4 KLK5 KLK6 KLK8 KLRG2 KRT14 KRT15 KRT16 KRT17 KRT19 KRT2 KRT23 KRT3 KRT32 KRT4 KRT5 KRT6A KRT6B KRT6C KRT78 KRTAP3-1 LAMA3 LCK LDLRAD3 LFNG LGALS3BP LGI3 LHX6 LIMCH1 LIN7A LIX1L LMCD1 LRATD1 LRFN2 LRP2 LRRC38 LRRN1 LTBP1 LY6D LYPD1 MAB21L4 MAFB MAFF MALL MALRD1 MAMLD1 MAOA MAP1B MAP3K5 MAP7D2 MARCHF6 MB21D2 MECOM MEGF9 MERTK MFGE8 MGAM MGAT4A MGP MICAL2 MLKL MME MOB3B MOCS2 MPP1 MPPED2 MRFAP1 MSMB MSX2 MT1X MT2A MYB MYBPC1 MYEOV MYO10 MYO16 MYO1E MYOT MYPN MYRIP NAALADL2 NAMPT NAV2 NCAM2 NCBP2L NCF4 NDRG1 NEBL NECAB1 NEDD4L NEURL1 NEXMIF NFIC NFKBIA NGFR NLRC5 NLRP1 NNMT NPAS3 NPEPPS NPNT NPR3 NPY1R NPY5R NR1D2 NR3C2 NR4A3 NRCAM NRG3 NRIP1 NRP2 NUAK2 NXPH3 OAS3 ODAM OFD1 OLFML2A OLFML2B OR7A5 OR7C1 OTOF OTULINL P2RX4 P2RX7 P4HA2 PAK3 PAK6 PARP8 PBX1 PCDH19 PCED1B PDE4B PDE6A PDK4 PER1 PER3 PGC PGLYRP2 PGM5 PGR PHACTR3 PIK3R1 PIP5K1B PISD PKIA PKP1 PKP2 PLAC8 PLCH1 PLD1 PLD4 PLEC PLEKHD1 PLEKHH2 PLK2 PLPPR4 PLXNA2 PLXNA4 PLXND1 PMP22 PNMA2 POF1B PPARGC1B PRAG1 PRDM6 PREX1 PRICKLE1 PRLR PROS1 PRR15L PRR20G PRRT1B PRSS23 PSCA PSD3 PSMB9 PSORS1C1 PTGER3 PTGER4 PTGES PTK2B PTP4A1 PVALB RAB27B RAB30 RAB37 RAB7B RAET1L RALGPS2 RASAL1 RASD2 RASGRF1 RASGRP1 RASL11B RASSF2 RASSF8 RBL2 RBM24 REEP1 RGL1 RGMA RGS16 RGS2 RGS6 RHCG RHOBTB1 RHOBTB2 RIN1 RLN3 RMND1 RND1 RNF128 ROPN1L ROR1 RORB RP1 RPRM RPS6KA2 RUNDC3B RWDD2A S100A7 S100A9 S100P SACK1A SACK1F SBSN SCIN SCML4 SCN1B SCNN1A SCNN1B SCNN1G SDC3 SDCBP2 SDK1 SDK2 SEC14L2 SEPTIN4 SERPINA3 SERPINA5 SERPINB5 SERPINB8 SERPINE1 SFMBT2 SFXN3 SGK1 SH2D4A SH3BGRL2 SH3PXD2A SH3PXD2B SH3RF2 SH3TC1 SH3TC2 SHANK2 SHISA9 SIDT2 SIK1 SIX4 SLC16A2 SLC16A4 SLC16A5 SLC1A2 SLC1A3 SLC22A23 SLC24A3 SLC25A18 SLC26A2 SLC26A3 SLC2A3 SLC2A5 SLC37A2 SLC38A4 SLC45A1 SLC4A10 SLC5A8 SLC7A8 SLCO2A1 SLCO3A1 SLITRK6 SMOX SNAI2 SNAP25 SNRPN SNURF SNX10 SOCS3 SORCS2 SOWAHB SOX2 SP6 SPOCK1 SPSB1 SPTSSA SPTSSB SQOR SRGAP2 SRGAP2B SRGAP3 SRPX SSPN ST6GAL1 ST6GALNAC4 ST8SIA4 ST8SIA6 STAC2 STC1 STMN4 STON1 STON1-GTF2A1L STOX1 STXBP5L SULT2A1 SUSD3 SUSD4 SYBU SYNDIG1 SYNGR4 SYNPO2 SYT1 SYTL3 TACC2 TAOK3 TBC1D10A TBC1D2 TBC1D4 TBC1D8 TBX20 TBXAS1 TCAF2 TCF7L1 TEF TENM3 TENM4 TENT5A TENT5B TEX14 TEX35 TFAP2C TFCP2L1 TFEB TFF1 TFPI TG TGFBI TGFBR2 TGIF2 TGM2 TGM5 TH THRB THRSP THSD4 TIMP3 TINCR TLCD4 TLE4 TLR2 TLR3 TMC1 TMEM150C TMEM164 TMEM229B TMEM265 TMEM47 TMEM63C TMPRSS2 TMPRSS3 TNFAIP8 TNFRSF11B TNFSF15 TNS1 TNS4 TOM1L2 TOX2 TPM1 TRIM16 TRIM29 TRIM47 TRIM6 TRIML2 TRMT9B TRNP1 TSPAN15 TTC21A TUBA3C TUBA3D TUBA3E TUBA4A TWIST2 UGT1A1 UGT1A10 UGT1A3 UGT1A4 UGT1A5 UGT1A6 UGT1A7 UGT1A8 UGT1A9 ULK2 UMODL1 USP2 USP28 UTS2 UTS2B VANGL2 VEPH1 VGF VGLL1 VRTN VSIR VSTM2L VTCN1 VWF WNK3 WNT3 WNT4 WNT5A WSCD1 WWC3 ZBTB16 ZC3H12C ZDHHC22 ZNF365 ZNF385D ZNF704
